Paper: PMC10849720
Source: Rummagene, which extracts columns of genes from supplementary tables. Genes are given as human symbols even where the study used another organism, and not in the table's order.

Column: media-1.pdf-7-Cluster_1
Genes (34): STC2 FAM222A SP8 RBP1 ERBB4 GAD2 RGN PDE5A WNT7A IL1RAPL1 PDZRN4 PBX3 DLX2 DLX6 MAFB NRXN3 DLX5 GAD1 SLC4A4 SCGN SYNPR NXPH1 DOCK5 RIPOR2 ST8SIA5 SLC6A1 SLC32A1 DLX1 SP9 VAX1 GPD1 CALB2 PLS3 C11orf96

Column: media-1.pdf-7-Cluster_2
Genes (34): OSTN SPINT2 MEF2C NPR3 IGFBP5 GABBR2 SHISAL1 ARPP21 VSTM2B FGF12 PDE1A SNCA GPR22 SYNDIG1 CACNA1E OPCML PCLO CYRIA CHST15 SIAH3 KCNQ5 GRIN2B SERPINI1 ATP8A2 NR4A3 RPRML SATB2 NPM2 VSNL1 INHBA SLC24A2 MARCHF4 SCN2A SHISA2

Column: media-1.pdf-7-Cluster_3
Genes (34): DPY19L1 HES6 EOMES SLA EPHA3 CNR1 TMEM158 PRDX1 NHLH1 PPP1R17 IGDCC3 SSTR2 MLLT3 TBR1 BHLHE22 IGFBPL1 PLCB4 ENC1 SCRT2 NEUROG2 RASGEF1B NRN1 SORBS2 KCNQ3 KLHL35 NEUROD4 SETD7 ELAVL2 DISP3 FRMD4B UNC5D NGDN FOXP4 PLXNA4

Column: media-1.pdf-7-Cluster_4
Genes (34): DIPK1C DAAM2 SLC1A3 ATP1A2 HOPX LIX1 CXCL14 EPCIP CRB2 IQGAP2 F3 STOX1 HEPN1 SLCO1C1 FAM107A MLC1 HES1 CCL2 LTBP1 CRH ZFP36 PLPP3 SFRP2 PON2 ID3 EFHD1 ITGA2 NOG SOCS3 FGFR3 C1QL1 IFI44L LRRC10B SOX3

Column: media-1.pdf-7-Cluster_5
Genes (32): DUSP8 ZNF581 UIMC1 WDR33 TXNL1 EIF1 H4C8 TAF1D KCNK12 SH3BP5 CLK1 NFIL3 PRDM8 CREBRF RSRC2 ANKRD37 CCNB1IP1 CDC42EP3 NELL2 ATF4 NRN1 NEUROD6 OSER1 RBM33 RLF DSEL GOLGA8A SULT4A1 DNAJB1 HSPA1B RSL1D1 VEGFA

Column: media-1.pdf-7-Cluster_6
Genes (34): DBI HTRA1 PSAT1 PTN VIM LGALS3 SPARCL1 GFAP S100A16 EMP3 MT2A C1QL1 PON2 MT3 S100B CRYAB CLU ID3 HOPX PEA15 TNFRSF12A METRN ANXA5 ANXA1 MGST1 TAGLN2 IFITM3 APOE S100A11 PCLAF TTYH1 TIMP1 HSPB1 RHOC

Column: media-1.pdf-8-METAP1D
Genes (5): ARX SMOC1 KITLG PDZRN3 TMEFF2

Column: media-1.pdf-8-KIT
Genes (5): NYAP2 HPCA DAB1 KCNK12 MAL2

Column: media-1.pdf-8-OCIAD2
Genes (5): SOX11 NEUROD2 ELAVL4 ZBTB18 NR2F1

Column: media-1.pdf-8-FZD8
Genes (5): TNC HLA-E NR2E1 GLI3 MRC2

Column: media-1.pdf-8-COLEC11
Genes (5): KMT5B PDK1 STMN4 SGF29 PLCG2

Column: media-1.pdf-8-TYMS
Genes (5): SPARC BBOX1 UBE2C RAMP1 TOP2A

Column: media-1.pdf-9-Cluster_7
Genes (31): COL1A2 RASD1 HMGB2 PDGFRA PTTG1 PBK SGO2 TOP2A NDC80 CKAP2L BEST3 NPY HELT CDCA8 ASPM CDK6 GAD2 UBE2C CENPF KNL1 GTSE1 DLGAP5 NUF2 H3C2 SGO1 GSX2 GJA1 KIF4A KIFC1 MKI67 CENPE

Column: media-1.pdf-9-Cluster_8
Genes (31): PDE1A CALM1 SMIM43 RPRML STMN2 NEFM NSG2 NEFL TUBA1A CNTN1 SNCA CDKN2D NEUROD6 NSG1 TTC9B GPR22 MAL2 NELL2 MEF2C SERPINI1 BEX1 UCHL1 SPINT2 EEF1A2 NEUROD2 PCSK1N GAP43 RTN1 OSTN IGFBP5 CSRP2

Column: media-1.pdf-9-Cluster_9
Genes (31): PLOD2 SLC16A3 TNFRSF12A SERPINH1 SAMD4A SAT1 VEGFA LRATD2 CAV1 DNAJB1 P4HA1 HSPA6 TPD52L1 HSPA1B BHLHE40 SPRY2 HKDC1 CCN2 SLC3A2 PAWR BNIP3 P3H2 NRG1 RASSF8 SPP1 CRACDL MTHFD1L AK4 SPRY1 CEBPB CCN1

Column: media-1.pdf-9-Cluster_10
Genes (31): CDCA8 NEUROD4 CENPE CCNB2 H1-5 TPX2 NEUROG1 NUF2 MYBL1 DEPDC1 NDC80 ESCO2 PCLAF RRM2 SGO1 SPC25 UBE2C ASPM DLGAP5 HMMR GTSE1 STXBP6 KIFC1 AURKA H2AC14 CDC25C CENPF TOP2A BUB1B CEP55 EOMES

Column: media-1.pdf-9-Cluster_11
Genes (31): MYCT1 HS3ST5 ESRRG MRLN TMEM71 EN2 CADPS2 NDST3 ADCYAP1 RELN CYP26A1 CPLX3 MAB21L1 HSD11B2 ZIC4 CBLN1 UNC5C HOXB2 MGP EBF3 DMKN BARHL1 BMP5 ATOH1 PAX2 NPTX2 FGF5 EBF1 FSTL4 UNCX CDH7

Column: media-1.pdf-9-Cluster_12
Genes (31): ITIH5 ARMC3 EFCC1 PIK3C2G GDPD2 FIBIN LUM IRX3 CYP26B1 ABCA8 COL21A1 GSN RSPH1 TPPP3 VEGFC FRZB IRX5 CFAP126 RSPO2 TPBG CALB1 DYNLT5 GDF10 COL12A1 C1QTNF3 CP MGST1 OLFML1 IFITM1 ELN PAX3

Column: media-1.pdf-10-CCNB2
Genes (8): SPC25 NUSAP1 SPC24 BIRC5 CDKN3 ESCO2 KIF11 TPX2

Column: media-1.pdf-10-SNAP25
Genes (8): JPT1 CYRIA PPP2R2B CAMK2B MAPT LINGO1 VSNL1 SYT1

Column: media-1.pdf-10-CIART
Genes (8): GNG12 FAM162A EMP3 PDK1 SLC2A1 CD9 DDIT4 RORA

Column: media-1.pdf-10-HMGB2
Genes (8): MAD2L1 MKI67 ECT2 TTK CENPA KNL1 CKAP2L PARPBP

Column: media-1.pdf-10-KCNA1
Genes (8): PCSK9 NKD1 CMTM7 AKAIN1 BARHL2 GRIK2 ZIC1 IRX2

Column: media-1.pdf-10-CD36
Genes (8): MORN5 ZMYND10 ANGPT1 ECM2 CAPSL LRP2 SPARCL1 SFRP4
